Paper: PMC4205046
Gene lists read by software from the paper's tables and supplementary files (Rummagene). Names were converted to human gene symbols, whatever the organism studied; row order is not kept.

Column: pone.0111299.s002.xlsx-Feuil1-Unnamed_7
Caption: to 30 SNPs on GGA19 distributed on 17 and 21 genes, respectively (Table 2, **Table S1**)  Description of functionnal candidate SNPs in the two QTL regions. (XLSX)  Click here for additional data file
Genes (38): AATF ABCB11 BCAS3 BRIP1 COBLL1 DDX52 DHX40 DOC2B DPP4 GORASP2 GPR155 GRB14 HEATR6 INTS2 KLHL23 LRP2 LY75 MED13 OMG OPN1LW PDK1 PIGW PLA2R1 PPM1E PRR11 RAP1GAP2 SCN1A SCN2A SLC25A12 SLC38A11 SYNRG TBX4 TEX14 TRIM37 TTC21B TUBD1 USP32 XIRP2
